Paper: PMC5109212
Source: Rummagene, which extracts columns of genes from supplementary tables. Genes are given as human symbols even where the study used another organism, and not in the table's order.

Column: srep36500.nxml--Closest_gene
Caption: **Table 1**  Single nucleotide polymorphisms (SNPs) associated with habitual coffee consumption (mainly regular-type coffee in cups per day) among European and African American coffee drinkers and considered for Mendelian randomization (MR) analyses given they reach genome-wide significance (log10Bayes factor > 5.64 which approximates to P < 5 × 10−8)a and linkage equilibrium (r2 < 0.8)betaBDNFPORGCKRABCG2CYP1A1CYP1A2AHRMLXIPLEFCAB5
Genes (9): GCKR, BDNF, AHR, EFCAB5, POR, MLXIPL, ABCG2, CYP1A2, CYP1A1
